Paper: PMC6906429
Source: Rummagene, which extracts columns of genes from supplementary tables. Genes are given as human symbols even where the study used another organism, and not in the table's order.

Column: 41467_2019_13551_MOESM4_ESM.docx-0-Unnamed_0; 41467_2019_13551_MOESM4_ESM.docx-1-Unnamed_0
Genes (6): ACKR2, CENPX, DIO2, DIO3, MAB21L3, UBA7
